Gene lists read by software from the paper's tables and supplementary files (Rummagene). Names were converted to human gene symbols, whatever the organism studied; row order is not kept.

Genes (15): KREMEN1 MGAT3 IKZF1 B3GAT1 ST3GAL4 B4GALT1 ST6GAL1 HNF1A FUT8 RUNX3 FUT6 PRRC2A SLC9A9 MGAT5 CHCHD10
Column: VJGB-27-2329.pdf-4-Gene

Paper: PMC10244589
